Paper: PMC7153541
Source: Rummagene, which extracts columns of genes from supplementary tables. Genes are given as human symbols even where the study used another organism, and not in the table's order.

Column: kepi-15-04-1695333.nxml--annotation
Caption: 1,250 DNA methylation biomarkers [42]. This optimized set of 10 marker loci (Figure 1(b), **Table 2**  The list of 10 DNA methylation biomarkers. CpG.ID is a specific identification of CpG from Illumina HumanMethylation450 microarray platform, CpG position indicates the physical address of CpG in human genome assembly hg19, and the annotation indicates an overlapping or nearby located geneMIR129-2LINC01158CCDC181PRKCBTBR1ZNF781MARCH11VWC2SLC9A3HOXA7
Genes (7): SLC9A3, PRKCB, MARCHF11, VWC2, CCDC181, TBR1, HOXA7
